Gene lists read by software from the paper's tables and supplementary files (Rummagene). Names were converted to human gene symbols, whatever the organism studied; row order is not kept.

Genes (223): CYP4F2, FAM151A, MYOM3, MGAM, ESRRB, NDRG1, HHLA1, OR10H2, CENPN, KLHL2, LILRA2, ACTL8, ALK, FGFR2, TACC2, DMBT1, KRTAP5-10, LAMP1, TBATA, VWA8, LPP, POU5F1B, TNRC18, PCSK5, SLC2A9, CAND2, KRT32, ADCY10, PKD1L2, COX10, JCAD, SCNN1G, KPNA2, CEP164, LTBP1, PFKFB3, TRERF1, ZHX2, GUSB, MYH11, SERPINA11, SERPINA1, CEP89, BTBD16, MX1, KRT73, PSEN2, CTBP2, RALGPS2, ANGPTL2, GABBR2, IL1B, SIPA1L2, KRT76, CUX1, PTGIS, FCRLA, OR10H5, KRTAP10-10, LILRA1, DISP3, CYP3A4, CHRNA9, MYH6, ADA2, PADI4, ANKRD6, RRM2, CTNS, OOEP, C8A, KRTAP10-12, KANK4, PKD1L1, CEMIP, SLC28A1, FCGR2A, ACOT11, FGFR1, SEC14L6, MOCS1, TRIB1, POR, ACOXL, PLXNA4, NTN1, MYH7, FOXO3, SERPINA3, SLC24A3, ALDH8A1, ADAMTS17, MYOD1, PTPN11, BCL11A, MUC4, GLB1, ABCA13, WLS, CCDC74A, NBAS, CACNA1H, KRT36, OSBPL10, MEGF11, CYP4B1, ADAMTS14, TGFBR3, ACTN2, OC90, ANLN, EFR3A, OR4X2, USP6, CPT2, SLC39A11, HK3, NINL, TUBA3E, DNAAF1, MICAL2, ATXN1, PATJ, AHSG, PTGFRN, ANXA3, KNG1, VSTM4, ITSN1, HEG1, CD38, BCL2, GNAS, CYP4A11, IGF1R, OTOF, TRPM6, USP47, CECR2, GRM6, HK2, CYP4A22, CUX2, AP2A2, SP100, ARHGAP31, TET1, PALM2AKAP2, DNAH3, DCAF4, SALL4, RGSL1, DOCK1, NEB, KIF21B, SYT15, LILRB4, SLIT3, DNAH17, SCIMP, NSMCE4A, PRIM2, SGK2, NHSL1, NKTR, POLR1A, GCNT7, NTRK3, TDRD12, ARHGEF10L, PODN, DYSF, MUC5AC, TLN2, DPYSL4, MINAR1, DHFR, ABAT, ZNF354A, SLC25A37, AKAP12, FRAS1, ACAN, CLIP4, MUC6, TCL1B, ALPK1, ZMIZ2, VPS8, NAV2, XDH, MUC20, DOCK2, LRGUK, COL4A1, TBC1D1, RPS24, ZMYND8, ZBTB2, MYLK4, AGBL1, SETBP1, TTC7B, CDK5RAP2, SLC6A11, DACT1, TERT, GLT6D1, CDH23, ATG2B, ALPK3, DDX11, SNX18, RBM19, SLC1A7, FETUB, SLC1A2, GRIK4, FAT2, BCL2A1, NLRP2, GREB1, COQ8A
Column: pone.0173723.s008.xlsx-B_AML_genes_in_dLOCKs-CD34_granulocytes_alpha0dot95
Caption: Table A in **S7 Table**  Gene sets.This file contains ten tables labeled A–D.(XLSX)  Click here for additional data file

Genes (49): PLXNA4, TLN2, PKD1L2, SLC6A11, GLB1, SERPINA11, NSMCE4A, BTBD16, GRIK4, NTRK3, KRT76, RPS24, SERPINA3, MGAM, NLRP2, SLIT3, SIPA1L2, TRERF1, CENPN, SLC39A11, XDH, MEGF11, SLC2A9, SERPINA1, ANLN, ADAMTS17, KRTAP10-12, C8A, ZHX2, CDK5RAP2, TRIB1, ANGPTL2, DOCK2, LPP, HK3, GLT6D1, KRT73, GCNT7, TBC1D1, TACC2, KRTAP10-10, MYOD1, DYSF, RBM19, CHRNA9, DPYSL4, TGFBR3, SLC24A3, ATXN1
Column: pone.0173723.s008.xlsx-B_AML_genes_in_dLOCKs-CD34_granulocyte_alpha0dot99
Caption: Table A in **S7 Table**  Gene sets.This file contains ten tables labeled A–D.(XLSX)  Click here for additional data file

Genes (237): HHIPL2, SPEF2, KAZN, MYCN, PRAMEF11, OR7G2, TMEM117, SGCZ, ZNF134, ELAVL2, ZNF211, WWOX, FMN2, GYPA, FAM187B, JAKMIP2, ZNF600, SHISA6, GHR, ZNF765, GRIN3A, ZNF835, SUCLA2, PCDH15, ZNF543, PCDHB12, FMN1, LRBA, PTCH1, ZNF432, ZNF347, CNTLN, ZNF814, ATP10A, CSMD1, TAS2R1, ZNF474, OR5AS1, C10orf90, DOCK1, SLC24A2, ZNF816, ERV3-1, ZNF534, ZNF804B, CTNND2, ANKRD36, RABL2B, NLRP11, POT1, RGS22, TSPAN8, PCDH9, C7, SAMD12, ZNF610, REG3G, PPP2R2B, PKHD1, DLC1, CTNNA2, FHOD3, AKAP6, POTEI, EGFLAM, TRIM49B, TFAP2D, FREM1, GRM7, STPG2, ZNF91, CYP2C19, PIWIL1, LIPI, TCAF2, SLC39A12, OR5F1, GLRB, AJAP1, IMPG2, PSD3, HEMK2, RAI14, NAPSA, DDX53, MUC16, DNAI2, ADAMTS16, FOLH1, TNFSF11, SCN3A, CD99, CDH4, ZNF773, ZNF83, ZNF665, OR4K13, XIRP2, C14orf39, MAMDC2, GPHN, VAMP7, ST6GALNAC3, CCDC7, OR2G6, NPAP1, MN1, NAV3, SSX3, PREX2, THSD7B, ZNF611, CYP2E1, NLRP4, CD109, MCTP2, COL24A1, KDR, CDH17, GLIPR1L2, PEG3, ZNF530, ZNF235, ANK2, PRKCH, EGF, CMKLR2, ANO5, OTOL1, ZNF875, OR3A2, ID4, OR2L3, METTL8, SPATA16, IGSF5, SACS, CDON, IL15, CNTN4, CA8, ARHGAP32, BTBD3, PRG4, SIPA1L3, KRTAP19-3, FLT1, TRMT9B, ULK4, KRTAP11-1, OR4L1, SPAG17, CEACAM20, CACNA1A, PRKN, ADAMTS18, SYCE1, KIF16B, OR2C1, OR6F1, RBMS3, KRABD5, TRIM64C, TAF4B, NLRP13, FSCB, ST6GAL2, CYP2C18, ZNF844, THBS2, OTOA, SNX19, MGMT, OR2L2, RUNX1T1, LAMA1, ZNF551, ZFPM2, RYR2, IZUMO3, KRTAP19-1, KIT, TSHZ3, PDZD2, ZIM2, GRM6, NBEA, ABCA8, TMEM132C, TACR3, PPP2R3B, PXDNL, ZNF443, PTPRM, ADAMTS5, KIF21A, SCFD2, ATP13A5, ZNF44, MORC1, CADPS2, NLRP9, PALM2AKAP2, DNAH14, GPC6, HELLS, NLRP5, RARB, SACK1B, GDI1, ZNF544, SLC39A11, EBF3, ANK3, SORBS2, ARHGEF5, BMS1, ZDBF2, CNTN5, ANKRD30A, CTNNA3, ZNF208, VN1R2, KRTAP19-2, GATA1, GCNT4, ZNF792, ZNF107, MALRD1, GZMK, NCKAP5, ZNF480, GATA3, ZNF468, OXR1, CCDC90B, CNTNAP4
Column: pone.0173723.s008.xlsx-B_AML_genes_in_dLOCKs-granulocyte_CD34_s_alpha0dot10
Caption: Table A in **S7 Table**  Gene sets.This file contains ten tables labeled A–D.(XLSX)  Click here for additional data file

Genes (181): ZNF544, FMN2, ZNF44, THBS2, ZIM2, OR5F1, REG3G, ZNF107, DNAH14, ZNF347, GRM7, ZNF600, NPAP1, ZNF211, WWOX, SHISA6, PEG3, NLRP11, KRTAP11-1, ZNF91, ZNF134, RAI14, ZNF534, TFAP2D, C10orf90, GRM6, FHOD3, TRIM64C, MALRD1, GATA3, OXR1, ADAMTS5, PTPRM, ZNF468, OTOA, IL15, CDH4, ZNF844, ZNF443, SGCZ, ZNF610, ZNF474, EBF3, TAF4B, PRAMEF11, JAKMIP2, TSPAN8, ZNF611, ZNF792, OR5AS1, XIRP2, DOCK1, CEACAM20, SORBS2, CADPS2, CNTN4, ZNF432, ANO5, OR7G2, ANKRD36, FMN1, ID4, ZNF235, ANKRD30A, RYR2, ZNF765, CYP2C18, ZNF835, COL24A1, SYCE1, PDZD2, GHR, OR4K13, KIF16B, RABL2B, RARB, PIWIL1, OR2L2, LIPI, PRKN, CSMD1, NLRP5, ANK2, CTNNA3, ARHGAP32, ZNF551, SIPA1L3, VAMP7, POTEI, ZNF814, CTNND2, CTNNA2, GPC6, CCDC90B, VN1R2, SAMD12, IMPG2, CNTN5, MORC1, EGFLAM, SSX3, PREX2, OR2L3, FSCB, ADAMTS16, SCN3A, TMEM117, TAS2R1, TMEM132C, CYP2C19, CACNA1A, CNTNAP4, SPAG17, KDR, GDI1, PXDNL, ERV3-1, NLRP4, KRTAP19-3, PPP2R2B, ATP10A, RBMS3, ANK3, ZNF816, ZNF83, OR2G6, IGSF5, SACS, KRTAP19-2, HHIPL2, NLRP13, PTCH1, ZNF530, SUCLA2, NCKAP5, ST6GALNAC3, OR4L1, GYPA, TSHZ3, MCTP2, TNFSF11, ZNF665, CD99, ZNF208, ZNF543, KRABD5, ZFPM2, NLRP9, ZNF875, PSD3, GATA1, LAMA1, RUNX1T1, FREM1, ULK4, AJAP1, GZMK, MGMT, RGS22, PPP2R3B, KRTAP19-1, AKAP6, MUC16, DDX53, NAPSA, SPATA16, LRBA, DLC1, ZNF773, CYP2E1, SLC24A2, NBEA, MN1, SLC39A12, TRIM49B, FOLH1, OTOL1, SNX19, ZNF480, KIT, ST6GAL2
Column: pone.0173723.s008.xlsx-B_AML_genes_in_dLOCKs-granulocyte_CD34__alpha0dot05
Caption: Table A in **S7 Table**  Gene sets.This file contains ten tables labeled A–D.(XLSX)  Click here for additional data file

Genes (81): IL15, RBMS3, ZNF534, GATA3, DNAH14, ZNF844, RYR2, SNX19, KDR, CACNA1A, KRTAP19-2, IGSF5, CYP2C19, ZNF665, ZNF835, ZNF773, TMEM132C, ZNF551, ZNF468, CSMD1, CTNNA2, CNTNAP4, ZNF611, ST6GAL2, LAMA1, REG3G, PXDNL, ERV3-1, ZNF347, ZNF814, ID4, KRTAP19-3, PRAMEF11, ZNF91, ZIM2, ZNF544, ZNF235, ADAMTS16, ZNF211, SIPA1L3, CYP2C18, ZNF208, OR7G2, ZNF530, VN1R2, ZNF44, PTPRM, ZNF875, ZNF543, HHIPL2, PIWIL1, PEG3, ZNF765, ATP10A, CTNNA3, ADAMTS5, ZNF600, MN1, WWOX, PPP2R3B, TAS2R1, ZNF610, ZNF443, SACS, ZNF480, NCKAP5, KIF16B, MUC16, CTNND2, ANKRD30A, KRTAP19-1, ZNF83, ZNF816, ZNF134, FREM1, KRTAP11-1, ZNF432, NPAP1, FSCB, GRM7, CEACAM20
Column: pone.0173723.s008.xlsx-B_AML_genes_in_dLOCKs-granulocyte_CD34__alpha0dot01
Caption: Table A in **S7 Table**  Gene sets.This file contains ten tables labeled A–D.(XLSX)  Click here for additional data file

Genes (380): CDKN2A, NDRG1, RFXANK, DNAH17, SIPA1L2, KIAA0753, KPLCE, RBM19, MEGF11, DDX11, NSMCE4A, ZNF816, SLC2A9, FBXL2, MUC17, SSX3, CENPN, DRC11, MTNR1A, HCN2, JMJD7-PLA2G4B, MYO1F, KRT32, XIAP, KLKB1, DPYSL4, NBEA, ZNF765, ULK4, HHLA1, LAMP1, EGFR, DOCK1, TRPM8, ZNF600, SIGLEC16, ADORA1, THBS2, KIF16B, ARHGEF10, CEP89, KAZN, CDK5RAP2, SCNN1G, KRT36, ATP10A, DIP2A, ADAMTS16, ZNF107, NCAM1, ZNF676, ZNF530, ZNF534, CYP2C18, AJAP1, ZNF185, KLK2, HSPG2, GRIK4, NLRP9, RXRA, ADAMTS17, CYP2C19, SERPINA11, SHLD2, WWOX, FGFR2, POLA1, ZNF551, PAX2, CUX2, COL6A1, PODN, SNX19, OSBPL10, VN1R2, GNAS, CYP4B1, TACC2, USP6, COL6A2, ESRRB, EPHA8, DDX51, MX1, KRTAP5-10, NEK10, ZNF875, XDH, KRABD5, CECR2, FLT4, RGSL1, SYT15, ATG2B, ARHGEF10L, SP100, LIFR, ADAMTS18, CNTN4, OC90, PITRM1, LIPI, MYOM3, ZNF208, PEX11G, CACNA2D4, CYP2E1, CPT2, KRTAP5-1, COL6A3, PDHA1, UGT1A6, ANAPC4, MUC5AC, KRTAP11-1, METTL2B, TBC1D1, PFKFB3, MUC12, SLC1A7, BCOR, ACSM2A, ZNF543, AKAP13, ZNF610, ERV3-1, ALG12, FLG, TNRC18, PKD1L2, ACTL8, ABHD11, VPS13D, PEG3, COL4A1, CACNA1A, TAS2R1, AHCTF1, BTNL9, NLRP4, TMEM52, GCNT7, ZNF611, ZAN, DLL1, KRTAP4-6, ZNF44, ASPG, CRTC1, GALNT9, IDUA, UBN1, FOLH1, C8A, MYL7, SLC25A48, EFR3A, KPNA2, LILRB4, LRGUK, GOLGA6L2, CUX1, PCDHB12, SERPINA1, OOEP, ADA2, BTBD16, CTNS, RBMX, AFDN, TRIM64C, GMIP, KRTAP4-5, PTPRM, TNIP1, LMTK2, PRSS55, GLB1, ZMIZ2, ADAMTS14, ZNF773, ZNF844, ZNF480, TCL1B, GSTA1, OTOF, MUC16, SCIMP, ANKRD30A, GREB1, OR2C1, EPHB2, MICAL2, CTNNA2, C7, AP2A2, RRM2, MYH7, GLT6D1, SLC39A11, PADI4, LILRA1, GDI1, KRTAP10-12, RYR1, PLXNA4, DNAAF1, ZNF814, PARVA, NEK4, TMC5, OR7G2, ADRA1D, TLN2, ZNF425, ZIM2, MYH8, NINL, AGBL1, RYR2, CLEC3A, OR2H2, RALGPS2, GRM6, ASMTL, SVOPL, MUC20, NTN1, MGAM, NKTR, NBAS, CYP3A4, ZNF91, PGLYRP2, GDPD4, SEC16B, RIPK4, SERPINA3, SPP2, CEP104, MYH11, MYH6, MAB21L4, FAT1, ALK, ZNF443, SYCE1, DISP3, KIF21B, ZNF347, CSMD1, MGMT, KCNQ2, SEC14L6, SHISA6, PXDNL, GIMAP8, ITSN1, KRTAP10-10, KIAA1549, NLRP2, TMEM132C, SLC38A8, RPTOR, CYP4A11, NCKAP5, CDYL, IGF1R, NLRP13, SNED1, HK3, CYP2D6, ZNF792, C10orf90, TTC7B, ZMYND8, CYP4A22, BTNL3, KCNJ12, PDXDC1, PCGF3, CCDC74A, PPL, CDH4, KMT2C, INPP5D, NECAB2, CYP4F2, PTGIS, PLIN4, SCFD2, ITIH1, SLC6A11, POU5F1B, ZNF544, ACAN, MAMDC2, PLA2G2C, TDRD12, MOCS1, MTR, TBATA, OR10H2, TUBA3E, GSTA2, HJURP, GATA1, ACE, ZNF83, FHOD3, PRAMEF11, ZSCAN5B, MAP4K1, FBXW10, TERT, NLRP5, IGSF5, CACNG5, POR, ZNF468, SLIT3, MAVS, SLC12A7, SLC25A43, NEBL, PPP2R3B, LILRA2, SLC28A1, CRCP, TNFSF11, ZNF235, UNC13B, EBF3, MUC5B, CEP164, HACL2, PKD1L1, OBSCN, OR10H5, CACNA1H, MUC4, ZNRF4, PRIM2, KCNK1, RP1L1, DMBT1, ZNF354A, ZNF665, RARB, ZNF835, NTRK3, ADRA1A, VPS53, SGK2, CYP4V2, NLRP11, CDH23, DYSF, GATA6, NPAP1, ZNF778, ZNF211, ZNF134, MUC6, ALPK3, LCE2B, MAP2K3, PSD3, MYH13, YJU2, SLC37A1, CSMD2, OR4X2, NAPSA, GPX3, BTNL8, TRIM49B, SPEF2, SYN1
Column: pone.0173723.s008.xlsx-B_AML_genes_in_dLOCKs-CD34_AML_A_alpha0dot90
Caption: Table A in **S7 Table**  Gene sets.This file contains ten tables labeled A–D.(XLSX)  Click here for additional data file

Genes (259): LILRA2, ATP10A, BCOR, MX1, RFXANK, CDYL, AJAP1, PPP2R3B, DLL1, ZNF44, NTRK3, GALNT9, COL6A2, ZNF534, SSX3, MGMT, DNAH17, COL6A1, SLC37A1, SNED1, VPS13D, MUC6, CSMD1, CACNA1H, OBSCN, TDRD12, TAS2R1, ZNF792, CACNG5, DMBT1, FLT4, LMTK2, OR2H2, ARHGEF10L, TMEM52, NPAP1, TUBA3E, SERPINA3, NLRP5, TNFSF11, ZNF665, GLT6D1, NLRP13, ZIM2, PRSS55, ZNF875, OR7G2, PRAMEF11, IGSF5, TACC2, CYP3A4, SIPA1L2, TCL1B, KRTAP5-10, NLRP2, ZNF468, KRTAP10-10, SHLD2, CACNA2D4, GRM6, ZNF551, ZNF134, LCE2B, PLXNA4, MUC16, ZNF835, UGT1A6, PEX11G, COL4A1, SLC38A8, CYP2C19, SERPINA1, XIAP, AFDN, TMC5, KPLCE, THBS2, AP2A2, SLC28A1, ZNF773, SEC14L6, MYO1F, MTR, TLN2, GIMAP8, ZNF530, DYSF, ZNF676, SHISA6, SYCE1, SLC2A9, CDH23, SCNN1G, OR4X2, VN1R2, CYP2C18, SYT15, ZNF443, MUC5B, KRT36, SNX19, NLRP9, SLC25A43, USP6, PLA2G2C, MOCS1, TERT, GATA1, MTNR1A, TRPM8, KRT32, ZNF814, NEK10, NSMCE4A, TRIM64C, LAMP1, ACSM2A, ZNF107, CYP4A22, CEP104, KCNK1, HACL2, ZNF235, SCIMP, ALPK3, EPHA8, GCNT7, SCFD2, NTN1, TRIM49B, PRIM2, NCAM1, ZNF544, CENPN, NLRP4, NCKAP5, TBC1D1, NBAS, ACTL8, RRM2, PEG3, BTBD16, MEGF11, ZNF844, CACNA1A, KIF16B, EFR3A, ZNF354A, SLC6A11, ASMTL, PSD3, SEC16B, CCDC74A, ARHGEF10, DOCK1, SIGLEC16, CDK5RAP2, GREB1, DDX11, DDX51, ZNF83, HJURP, TTC7B, RYR2, MYOM3, HK3, RYR1, ADAMTS16, MUC5AC, OR2C1, FAT1, XDH, RIPK4, SLC1A7, GATA6, JMJD7-PLA2G4B, DISP3, EGFR, POR, LRGUK, KCNQ2, FGFR2, ZMIZ2, SYN1, CTNS, ZNF600, BTNL9, OTOF, ZNF816, ZNF211, C10orf90, SERPINA11, SPP2, ZNRF4, PXDNL, MAB21L4, ZNF611, PCGF3, HCN2, EBF3, NAPSA, CPT2, FOLH1, LILRA1, KRTAP10-12, CEP89, MUC4, GNAS, RXRA, NECAB2, ZNF543, KAZN, ZNF91, IDUA, LILRB4, MAP2K3, WWOX, SLC39A11, PCDHB12, CSMD2, ZNF610, DRC11, CYP4B1, ACAN, MUC20, SLC12A7, NLRP11, MYL7, PKD1L2, GDI1, ADAMTS17, CYP2E1, KLKB1, AGBL1, OC90, CYP4A11, TNRC18, ANKRD30A, FHOD3, ZNF480, ZNF765, ZNF185, KRABD5, ZMYND8, ATG2B, HHLA1, NINL, CDH4, CLEC3A, C8A, BTNL3, KCNJ12, TMEM132C, DPYSL4, AHCTF1, ZNF347, CYP4V2, SLIT3, PODN
Column: pone.0173723.s008.xlsx-B_AML_genes_in_dLOCKs-CD34_AML_A_alpha0dot95
Caption: Table A in **S7 Table**  Gene sets.This file contains ten tables labeled A–D.(XLSX)  Click here for additional data file

Genes (88): COL6A1, ZNF44, ZNF844, ZNF765, AFDN, RXRA, ZNF83, NLRP2, HK3, NPAP1, OR7G2, ZNF530, GATA1, NLRP5, SERPINA11, THBS2, NLRP4, PRIM2, DPYSL4, MUC16, PCDHB12, OR2C1, BCOR, SSX3, ZNF610, ZNF551, GCNT7, CDH4, ZNF347, PCGF3, DRC11, KRTAP10-12, ARHGEF10L, KLKB1, CDYL, ACTL8, PEG3, ZNF600, ZNF480, ADAMTS17, VN1R2, TERT, MUC6, PLXNA4, MTNR1A, ZNF211, CACNA1H, SERPINA3, ZNF534, ZNF543, ZNF773, MUC5AC, AJAP1, SHISA6, SLC6A11, ZNF814, ZNF611, KRTAP10-10, ZNF134, CYP4V2, SLC12A7, NCKAP5, ZNF792, SNX19, AP2A2, ZNF468, COL6A2, ZNF816, GRM6, ZNF354A, TMEM52, NLRP9, ZNF835, LAMP1, FAT1, NLRP13, ZNF665, ZIM2, DLL1, ZNF443, SERPINA1, ZNF544, GDI1, NLRP11, CSMD2, SLC39A11, GALNT9, GLT6D1
Column: pone.0173723.s008.xlsx-B_AML_genes_in_dLOCKs-CD34_AML_A_alpha0dot99
Caption: Table A in **S7 Table**  Gene sets.This file contains ten tables labeled A–D.(XLSX)  Click here for additional data file

Genes (296): OXNAD1, DNAH8, OXER1, BAALC, JAML, TAF4B, VPS13B, CTNND2, BMS1, PREX2, CADPS2, FMN1, CA8, RYR2, TFAP2D, KIF1B, PDZD2, JAK1, SORBS2, ADGB, SLC24A3, SLC1A2, ITGA6, PER3, HLX, ST6GALNAC3, ESRP1, PICALM, TRPM6, IMPG2, SGCZ, MICAL2, XIRP2, EGF, RGS22, FLT1, OXR1, GZMK, BACH2, JMJD1C, DOCK1, CNTLN, GRIN3A, ESR2, RUNX1T1, FAM187B, NEB, NAV2, CEACAM8, ABCA1, CTNNA3, MAMDC2, ANK3, ABCC1, OSBPL3, KRT86, KRTAP19-2, PCSK5, SH3D19, POU6F2, SPTBN2, ZNF215, LRP2, ATP13A5, NBEA, TRAK1, GLRB, CD109, ABLIM1, NIBAN1, IGF1R, TET1, ZNF572, PSD3, ABCA8, GHR, YME1L1, ETS2, ZDBF2, CNTN5, COL4A4, NRP2, POLA1, ANO5, CR1, CDH17, CACHD1, PRKCH, CMKLR2, NBPF3, MCTP2, SLFN12, PIK3AP1, ARHGEF28, FAXC, DTHD1, ANK2, PPP1R12B, EPB41L4B, KIT, LPP, CLRN1, UTS2, ETV6, ANGPTL2, PDPR, CHIC2, PHF6, DDX53, ABCG2, SIPA1L1, CARMIL1, SERPINB2, ERAP1, CHST5, GPLD1, SETBP1, DOCK2, MALRD1, AK5, GPC6, VWA8, GNRH1, GRM7, NCEH1, RORB, ST6GAL2, WT1, PPARG, ITPR1, NEK11, LAMA1, ACOT11, ADORA3, OR8D4, HSD17B7, NHSL1, UNC13B, CR1L, MELK, CHRNA9, MSH3, RUNX1, STPG2, CTXN3, ERG, LY75, ARHGEF12, WWOX, GUSB, NBAS, CUBN, JCAD, CHN2, ANXA3, ABCA13, GABRA1, SCN3A, OR2L2, ESR1, CD38, KRTAP19-1, MEIS1, UCP1, MYB, KRTAP19-3, HELLS, FOXO3, OR5AS1, BCL11A, CILK1, ABCB1, SPATA16, FSCB, KIF21A, MAP2K6, FRAS1, PGM1, C14orf39, RELN, ABCA4, MN1, TJP2, PIP4K2A, MLIP, HK2, CD44, PTPN11, ZNF474, OR2W3, RSU1, MCTP1, COQ3, MLLT10, TMEM117, TACR3, TSSK1B, BCL2, RPS23, JAKMIP2, LRRN1, AGGF1, NF1, PECR, ADAMTS5, KIAA2012, E2F3, SORL1, SAMD12, MYO3B, SLC12A1, USP47, AKAP6, IL15, DNAH11, ATXN1, SMARCAL1, ARHGAP24, OSBPL1A, PPP3R2, LRBA, AKAP4, FOXP1, CDON, CCDC110, POU5F1B, SALL4, PATJ, PPP1R3B, OVCH1, CNTNAP4, RARS1, VCL, DST, PCDH9, KRT81, G6PC2, BIRC3, F5, LIMCH1, SLC24A2, MAML3, PRKN, ST7, DOCK5, GABBR2, DDX60, HOXC10, ZFPM2, LAMB3, SLC39A12, PARP12, EPM2A, PKHD1, TLR4, DLC1, PHACTR1, PALM2AKAP2, FREM1, TRERF1, GATA3, VNN2, ABHD12B, RBMS3, GCNT4, MTUS1, ANKRD26, KDR, CNNM2, PPP2R2B, NCKAP5, MCF2L2, ID4, ARHGEF38, PPP1R1C, OTOL1, OR5F1, MERTK, PTPRM, OR2L3, BST1, MECOM, ABL1, HEY1, HSD17B12, ABCB4, RARB, PYGL, SYNE2, METTL8, MORC1, PRSS1, TOX, CNTN4, ANKRD6, PRG4
Column: pone.0173723.s008.xlsx-B_AML_genes_in_dLOCKs-AML_A_CD34__alpha0dot10
Caption: Table A in **S7 Table**  Gene sets.This file contains ten tables labeled A–D.(XLSX)  Click here for additional data file

Genes (175): PSD3, DNAH8, MALRD1, MN1, NHSL1, CTNNA3, PALM2AKAP2, CHN2, BIRC3, SYNE2, ST6GAL2, SETBP1, IL15, RYR2, ATXN1, JAML, HEY1, CTXN3, XIRP2, SLC24A3, CARMIL1, VPS13B, DLC1, RARB, FOXP1, MAMDC2, OR2W3, CDH17, ITGA6, ANKRD6, RBMS3, ERG, PRKCH, PHACTR1, ABLIM1, CD109, EGF, VCL, JAKMIP2, MCTP2, MCTP1, SLC39A12, KIAA2012, ANK3, KDR, BCL11A, CA8, CNTN4, DDX53, TOX, OR2L2, BACH2, PPP1R3B, UCP1, LIMCH1, ADAMTS5, ATP13A5, PATJ, PCSK5, SORBS2, G6PC2, MCF2L2, ABCB1, PGM1, ST6GALNAC3, TMEM117, FREM1, AK5, ESR2, PTPRM, ZFPM2, ID4, IMPG2, COL4A4, BAALC, RUNX1, OR8D4, ST7, KIT, ANXA3, JMJD1C, MLIP, MELK, DOCK2, RARS1, GPC6, KIF1B, HOXC10, WWOX, KIF21A, ADGB, LAMA1, OXR1, ABCC1, DOCK5, ZNF215, CDON, PDZD2, EPM2A, NEK11, OSBPL1A, SPATA16, PRKN, ZNF572, ZNF474, MAP2K6, ABL1, FRAS1, SLC1A2, TJP2, NEB, JAK1, ANO5, OXNAD1, HELLS, MEIS1, GRM7, MECOM, PCDH9, SAMD12, SMARCAL1, SLC24A2, SALL4, TAF4B, TACR3, POU5F1B, CILK1, TET1, CD44, ABCA8, NBAS, PRSS1, ADORA3, ETV6, LPP, MERTK, GCNT4, MYO3B, LRBA, CNTLN, PECR, RUNX1T1, CUBN, FLT1, CADPS2, EPB41L4B, GATA3, PTPN11, SCN3A, BCL2, ERAP1, MSH3, GZMK, PICALM, ABCB4, MAML3, ANK2, FMN1, POU6F2, PREX2, NIBAN1, DOCK1, ETS2, ARHGEF12, CNTN5, LRRN1, ABCA1, LRP2, IGF1R, SORL1, CACHD1, CLRN1, GLRB, CTNND2, OR2L3
Column: pone.0173723.s008.xlsx-B_AML_genes_in_dLOCKs-AML_A_CD34__alpha0dot05
Caption: Table A in **S7 Table**  Gene sets.This file contains ten tables labeled A–D.(XLSX)  Click here for additional data file

Genes (50): FOXP1, CTNNA3, RYR2, GZMK, LAMA1, ETV6, PALM2AKAP2, FMN1, ATXN1, PGM1, RARS1, ITGA6, MAML3, CACHD1, OXNAD1, LIMCH1, GPC6, DDX53, BCL11A, MSH3, PRKCH, KIT, LPP, CTNND2, PTPRM, ZFPM2, MN1, PHACTR1, BACH2, KIAA2012, ST6GAL2, PRKN, ERG, KDR, WWOX, MECOM, ST6GALNAC3, EPM2A, MAP2K6, GATA3, CNTLN, CARMIL1, GRM7, LRRN1, FREM1, HOXC10, PREX2, CLRN1, JAKMIP2, MALRD1
Column: pone.0173723.s008.xlsx-B_AML_genes_in_dLOCKs-AML_A_CD34__alpha0dot01
Caption: Table A in **S7 Table**  Gene sets.This file contains ten tables labeled A–D.(XLSX)  Click here for additional data file

Genes (280): SACS, LCE2B, TMEM117, MUC5B, ATP10A, POTEI, OR5D13, ADAMTS16, UNC13B, MALRD1, GPHN, KRTAP11-1, MYCN, KAZN, LMTK2, ANO5, ZIM2, RABL2B, MTR, GLT6D1, VN1R2, TMEM270, ZNF746, ZNF534, ADAMTS18, KCNQ2, ZNF134, OR2L3, FAT1, DNAI2, LAMA1, ANKRD36, PRIM2, CYP2C19, PDXDC1, CUX2, SAMD12, GCNT7, PCDHB12, GHR, SHISA6, FMN1, SLC39A11, VAMP7, MUC16, KRTAP19-3, DOCK1, CYP4A22, TSPAN8, BTNL8, ADAMTS5, IDUA, ID4, HEMK2, GALNT9, TAS2R1, TRIM64C, ZNF107, NLRP2, ANKRD30A, OR7A10, ZNF665, ACTL8, AHCTF1, GDI1, GYPA, CTNNA2, ARHGAP32, OR4X2, SYN1, OR2C1, SNX19, ZNF44, IGSF5, RARB, CLEC3A, SAMD9L, CCDC7, OR5AS1, ZNF875, ST6GAL2, CACNA1A, SSX3, OR3A2, CACNA1H, PLCXD1, MORC1, WWOX, ZNF468, ZNF610, ZNF235, EGFR, KRTAP19-2, KIF16B, RYR1, PCDH15, ZNF600, CTNNA3, COL4A1, RBMS3, FOLH1, ZNF543, THSD7B, SYCE1, KRTAP10-12, PLXNA4, COL6A2, AGBL1, COL6A1, ZDBF2, KPLCE, OR2L2, DDX53, FGFR2, TSHZ3, KDR, CWF19L2, PRAMEF11, IFNGR1, STK31, TMC5, ZNF211, PRKN, MN1, DLC1, MAP2K3, CCDC90B, CADPS2, ZNF432, ZNF611, ZNF814, ZNF354A, SIPA1L3, BTBD3, TNFSF11, ZNF443, ZNF765, DPYSL4, CYP2C18, CDH4, ZNF530, ASMTL, ZNF773, ADRA1A, CSMD2, ZNF778, EGFLAM, SPEF2, ULK4, ZNF91, SEC16B, LIFR, AJAP1, SIGLEC9, TRIM49B, ZNF208, ZNF816, SUCLA2, HHIPL2, OR7G2, FSCB, CSMD1, PTPRM, KIF21A, ZNF544, KCNK1, MUC5AC, GRM6, CTNND2, FLT4, SPAG17, NLRP11, NLRP13, CDYL, ZNF480, MZF1, NCKAP5, PDGFRA, CYP4V2, OR5F1, TMEM52, RAI14, YJU2, KRTAP10-10, BTNL3, OBSCN, IL15, GATA1, ADAMTS17, REG3G, OR4L1, NLRP5, KCNJ12, TCAF2, PTCH1, LIPI, ITPRID1, ZFPM2, PLA2G2C, OR5L1, MUC19, CYP2E1, PGLYRP2, AKAP6, COL24A1, COX10, CD99, ZNF835, TMEM132C, FMN2, SNED1, NTRK3, DDX51, PSD3, PXDNL, FHOD3, MTNR1A, SLC25A6, ZNF83, CMKLR2, PPP2R3B, MOCS1, SGCZ, ZNF844, NPAP1, OR4K13, SLC39A12, OR2G6, NAV3, GATA6, CYP4A11, ERV3-1, SCFD2, ZNRF4, CNTNAP4, ELAVL2, SACK1B, CEACAM20, OR5L2, EBF3, RYR2, NEK10, KRABD5, NLRP4, KLKB1, GRM7, NAPSA, ZNF792, SAMD9, OR2H2, BTNL9, AFDN, KRTAP19-1, ZNF676, TMEM260, C10orf90, ZNF551, ARHGEF10L, USP26, PTPRH, TERT, SYT5, NBEA, RXRA, HACL2, CACTIN, MGMT, FLG, ZNF347, GOLGA6L2, NLRP9, SLC12A7, XDH, DNAH14, THBS2, GPC6, PDZD2, CYP4B1, PIWIL1, PEG3
Column: pone.0173723.s008.xlsx-B_AML_genes_in_dLOCKs-granulocyte_AML_A_alpha0dot90
Caption: Table A in **S7 Table**  Gene sets.This file contains ten tables labeled A–D.(XLSX)  Click here for additional data file

Genes (199): FAT1, KRTAP10-10, USP26, TMC5, TRIM64C, GRM7, ZNF610, HACL2, RAI14, SACS, NCKAP5, KRTAP19-1, RXRA, PPP2R3B, PTCH1, ZNF765, CYP2C18, CD99, ERV3-1, SEC16B, NLRP13, EGFLAM, PLXNA4, SGCZ, ZNF665, ZNF44, SLC12A7, CSMD1, LAMA1, SUCLA2, CSMD2, TMEM270, ADAMTS17, SNED1, SHISA6, IGSF5, ZNF551, PSD3, ZNF530, NBEA, ID4, ZNF814, KRTAP11-1, CADPS2, FLG, VN1R2, TSHZ3, ZIM2, CYP4V2, REG3G, ZNF83, MTNR1A, PCDHB12, ZNF600, CCDC7, SYCE1, NLRP2, GDI1, NLRP4, FOLH1, FHOD3, ZNF875, OR2L3, CYP4B1, ATP10A, KRTAP19-3, TRIM49B, YJU2, BTNL3, LIPI, C10orf90, ZNF208, ASMTL, AFDN, BTNL9, OR3A2, ZNF773, GATA1, ZNF211, ZNF534, COL6A2, ANKRD36, SLC39A11, ZNF611, AHCTF1, RABL2B, KCNQ2, KDR, GATA6, SSX3, COX10, CTNNA2, STK31, CTNND2, CYP4A11, SIPA1L3, RYR2, GALNT9, DOCK1, ZNF432, KCNK1, SPAG17, OR2C1, COL24A1, GRM6, MGMT, VAMP7, CLEC3A, RARB, CDH4, THBS2, ZNF844, PLCXD1, ADAMTS16, WWOX, ZNF835, KRTAP10-12, AJAP1, ZNF792, XDH, PLA2G2C, NTRK3, FMN2, EBF3, GLT6D1, DNAH14, NLRP5, ZNF468, CYP4A22, ZNF107, KRTAP19-2, ZNF544, ACTL8, DDX53, TNFSF11, OR7G2, CACNA1A, OR2G6, SYN1, GPC6, NLRP11, ZNF816, ZNF347, NPAP1, PRIM2, PIWIL1, PDXDC1, AGBL1, MUC16, ZNF91, CDYL, PRKN, KAZN, RBMS3, NAPSA, FSCB, ZNRF4, AKAP6, CEACAM20, OBSCN, TERT, TAS2R1, HHIPL2, BTNL8, ADAMTS5, PTPRM, COL6A1, ZNF235, CNTNAP4, EGFR, CYP2E1, KIF16B, KLKB1, ZNF543, CYP2C19, CACNA1H, MUC5AC, ZNF134, ANKRD30A, PXDNL, NEK10, PEG3, NLRP9, ZNF676, ZNF480, ADAMTS18, TMEM132C, KRABD5, ARHGEF10L, CCDC90B, CTNNA3, SLC25A6, ZNF443, PRAMEF11, DDX51, ULK4, SNX19, ST6GAL2, OR2L2
Column: pone.0173723.s008.xlsx-B_AML_genes_in_dLOCKs-granulocyte_AML_A_alpha0dot95
Caption: Table A in **S7 Table**  Gene sets.This file contains ten tables labeled A–D.(XLSX)  Click here for additional data file

Genes (88): ZNF543, ZNF875, CACNA1A, PEG3, ZNF211, SIPA1L3, GRM7, ZNF814, PPP2R3B, CYP2C18, GRM6, ZNF551, LIPI, OR7G2, ZNF44, KIF16B, IGSF5, ZIM2, ZNF792, ERV3-1, ZNF107, NAPSA, ZNF534, KLKB1, ZNF443, NCKAP5, NLRP9, VN1R2, ZNF844, ZNF235, SHISA6, ANKRD30A, NPAP1, AJAP1, CEACAM20, ZNF835, ZNF530, LAMA1, ZNF83, ZNF468, KRTAP19-2, ZNF816, CYP4V2, PIWIL1, PTPRM, AFDN, GDI1, ZNF432, NLRP11, ZNF610, PCDHB12, SLC39A11, KRTAP19-3, CYP2C19, ZNF773, ZNF600, ZNF480, ZNF611, ZNF347, ADAMTS17, SYCE1, THBS2, MUC16, CSMD1, MTNR1A, OR2C1, ZNF544, KRTAP19-1, ATP10A, PXDNL, CYP2E1, TMEM132C, ZNF665, NLRP4, ZNF765, SACS, CDH4, ZNF208, GATA1, TAS2R1, ADAMTS16, FAT1, SNX19, NLRP13, ZNF134, ADAMTS5, NLRP5, ZNF91
Column: pone.0173723.s008.xlsx-B_AML_genes_in_dLOCKs-granulocyte_AML_A_alpha0dot99
Caption: Table A in **S7 Table**  Gene sets.This file contains ten tables labeled A–D.(XLSX)  Click here for additional data file

Genes (417): OC90, NHSL1, IFNAR2, MYOD1, HHLA1, OXNAD1, OTOF, EFR3A, STON1-GTF2A1L, KIF1B, MGAM, KIF9, FAM151A, TTC27, JAKMIP2, SPTBN2, RUNX1, DNAAF9, OR52I1, DNAJC12, FRAS1, ANGPTL2, TBC1D1, CD38, GRIN3A, PTK2B, MOCS1, WDR48, NBAS, COX10, ADAMTS14, ASAP3, DCAF4, SORL1, AK5, PPARG, ZHX2, JHY, PPP1R3B, ATXN1, SERPINA1, PTGFRN, PHACTR2, ITGB5, ACOT11, ALPK1, ABCC1, DMGDH, OR10H2, ABCA1, MTUS1, ZMIZ2, ABHD12B, CACHD1, CTBP2, PCSK5, RPS24, SERPINA3, SLIT3, G6PC2, SIPA1L2, SYNE2, NTN1, ACOXL, ITPR1, PLXNA4, ERG, MCF2L2, PRAMEF11, CNTN4, BAALC, ADA2, RBMX, NEFH, BCL2A1, GCKR, TMEM63A, PECR, ABCA13, MEGF11, ZMYND8, NDRG1, ZNF436, LPP, SLC6A11, HK2, CHST5, TTN, CENPN, ANLN, PTPN11, CYP4F2, KANK4, RALGPS2, PPIL6, NSMCE4A, HIPK2, BST1, NEK11, UNC13B, MERTK, GABBR2, PODN, PGM1, CPT2, SALL4, ABAT, LRRC17, EPHB3, KNG1, SCNN1G, MPL, GRHL2, JCAD, BCL2L1, ADGB, SLC18A2, PRSS55, NRP2, MAGEF1, ANKRD18B, CIITA, CPA6, NTRK3, FCAMR, FCRLA, TTC7B, AKR1B10, DYSF, SIRPB1, SIPA1L3, HELB, DHFR, VPS13D, POLA1, SLC24A3, MSH3, CUBN, KIAA2012, RPTOR, UPF2, CELA3B, VPS8, ESRRB, SMG1, E2F3, CDK5RAP2, ALK, ACTN2, TACC2, KPNA2, PADI4, SLC25A13, SLC39A11, HTR3D, FYCO1, CUX1, CLIP4, KRT73, ATG2B, MYLK4, ETV6, LIMCH1, CAND2, FAM161A, SERPINB2, PFKFB3, GRIK4, FETUB, KRTAP1-5, TRPM6, CHN2, BRAF, BCL2, SLC7A7, FOXP1, RARS1, DISP3, MAML3, HOXC10, EZR, CLRN1, ACP6, PDPR, ALDH8A1, OOEP, IL1B, TJP2, MICAL2, SLC28A1, CRCP, MLIP, STON1, AGGF1, KRTAP4-8, NCEH1, TMEM69, DNAH17, KRTAP3-2, INHBC, KCNK18, RRBP1, TESK2, OSBPL1A, EPM2A, C8A, ST6GALNAC3, KLHL2, TBATA, PKD1L1, CTPS1, TRAK1, MSRB2, NAV2, JAML, VSTM4, PDE4DIP, TLR4, PDHA1, DOCK2, SERPINB7, CKAP2L, SLC1A7, ABCA4, ABL1, BIRC3, PPP3R2, POLR1A, GREB1, ESR2, PALM2AKAP2, TDRD12, SYT15, SACM1L, CYP17A1, MYB, POU2F3, PRSS1, COL6A3, TGFBI, ALPK3, ITGA6, HSD17B7, RPGRIP1, PIK3AP1, BACH2, PSEN2, IL36A, DOCK1, DNAH3, SERPINA11, MINAR1, LTBP1, SERPINB3, POU6F2, ARHGAP31, CHIA, CTXN3, NIBAN1, EPB41L4B, ULK4, ANAPC4, CARMIL1, KRT76, MX1, SMARCC1, FCGR2A, PRKCH, TNPO3, BCL11A, SMAP2, DNAH11, USP47, PHACTR1, AHSG, EPAS1, RSU1, PTGIS, BCOR, KRTAP1-3, LRP2, ABLIM1, ITIH2, KRT36, GNRH1, PPP2R2B, LRRN1, NCAM1, SNX18, GDPD4, PSRC1, FAT2, LRGUK, PADI6, DACT1, PYGL, CEP89, RBM19, TET1, WLS, MYH6, WEE1, CHRNA9, ANKRD36, ZP2, MYO3B, HEY1, OXER1, KCNK1, SETBP1, MTR, OSBPL10, MELK, FOXO3, ANXA3, NBPF3, DOCK5, CYP3A4, VWA8, KRTAP1-4, MRTFA, GCNT4, GKN2, IGF1R, OR10H5, ANK1, KRTAP4-7, CECR2, METTL8, SPATA31H1, SIPA1L1, SP100, TPM2, ADORA3, MYH11, PATJ, ESR1, ESRP1, CEP164, KIF21B, MYH7, BTBD16, SGK2, JAG1, JAK1, CNNM2, TGFBR3, ECT2L, IL10RB, GLB1, HEG1, TRIB1, ARHGEF28, LOXL2, E2F8, MN1, TOX, JMJD1C, GATA3, SLC2A9, KRT40, VNN2, COL4A4, TCL1B, CLEC16A, SLC1A2, ADCY10, PICALM, GUSB, OXA1L, TRERF1, XDH, NUP133, SAXO6, FAXC, RPSA, ST7, RGSL1, AKAP12, KIAA1549, POU5F1B, SLC25A37, NMI, ETS2, ZNF860, CD44, PLCL2, CCDC69, TLN2, PPP1R12B, CEMIP, SCARA3, EDARADD, PKD1L2, MECOM, FGFR1, NEB, ABCB11, PAX2, SCN11A, PRDM10, SH3RF2, DHRS9, CEACAM4, NF1, KRT32, KSR1, SCN10A, GPLD1, ITSN1, ZNF215, ANKRD6, PARP12, KBTBD12, CUX2, PIP4K2A, OR8D4
Column: pone.0173723.s008.xlsx-B_AML_genes_in_dLOCKs-AML_A_granulocyte_alpha0dot10
Caption: Table A in **S7 Table**  Gene sets.This file contains ten tables labeled A–D.(XLSX)  Click here for additional data file

Genes (259): IL1B, ADGB, BTBD16, HSD17B7, PLXNA4, GPLD1, SNX18, LPP, EDARADD, PLCL2, KIF9, TNPO3, TLN2, XDH, MTR, CYP4F2, NMI, JMJD1C, FAT2, NTN1, LIMCH1, ABLIM1, PTPN11, PKD1L2, PALM2AKAP2, MERTK, ADA2, RPS24, MICAL2, ALPK1, LTBP1, ANAPC4, PTGFRN, UNC13B, NF1, FOXO3, ARHGAP31, ABCB11, ARHGEF28, MEGF11, TTC27, LRRN1, ABCA13, CECR2, ITSN1, PCSK5, PICALM, WLS, IGF1R, NCAM1, KIAA2012, CD38, OXER1, PDHA1, NBPF3, JCAD, BCL2, PPARG, PRSS55, ST7, ZNF860, E2F3, ALDH8A1, MYOD1, TTC7B, HHLA1, HEG1, ESRP1, NAV2, CCDC69, HK2, ABAT, METTL8, KIF1B, NCEH1, PRKCH, DHFR, MYLK4, IL36A, VPS8, POLR1A, PTGIS, TRPM6, AKAP12, ATXN1, TLR4, ADORA3, MINAR1, CHN2, GUSB, MSH3, SLC6A11, C8A, ACOT11, SORL1, MECOM, KRT73, MCF2L2, TGFBR3, ACOXL, ST6GALNAC3, PHACTR2, FGFR1, CLIP4, ANXA3, ADCY10, CKAP2L, SLC25A37, SIPA1L3, SP100, KLHL2, EPAS1, HOXC10, MAML3, SERPINA3, DCAF4, MX1, USP47, FOXP1, SERPINA11, TACC2, DOCK2, SLC2A9, KRT76, POLA1, PRSS1, CHST5, RRBP1, CD44, VWA8, CHRNA9, FCAMR, NDRG1, PATJ, FETUB, OR8D4, ABHD12B, DOCK5, ZMYND8, FCRLA, NRP2, PADI4, EFR3A, KSR1, NIBAN1, SERPINA1, POU5F1B, ETS2, NEB, SLIT3, SALL4, OR10H5, GLB1, ANGPTL2, SLC1A2, RARS1, SYNE2, ESR2, CDK5RAP2, MGAM, SH3RF2, BCOR, DACT1, RPSA, BCL11A, SETBP1, TOX, CACHD1, MYO3B, DHRS9, DOCK1, DYSF, JAKMIP2, DNAAF9, SLC28A1, CAND2, ETV6, BCL2A1, CLRN1, LRP2, SIPA1L2, DNAH3, OSBPL10, NHSL1, SGK2, CNTN4, BACH2, KIF21B, PDPR, GABBR2, CPA6, TJP2, PSRC1, AHSG, ACP6, ANLN, TTN, FCGR2A, PADI6, OOEP, SCNN1G, RBM19, OSBPL1A, NSMCE4A, CEP164, PECR, SLC24A3, ACTN2, RUNX1, NBAS, ABCA1, INHBC, TRIB1, PSEN2, MOCS1, POU6F2, EPB41L4B, PHACTR1, VSTM4, TRERF1, CNNM2, PGM1, EPM2A, KNG1, TET1, GDPD4, SIPA1L1, MYB, KRT36, ANKRD6, MELK, CUX2, GREB1, PYGL, KANK4, MLIP, KRT32, FAM161A, ZHX2, FAM151A, LRGUK, TESK2, OR10H2, FRAS1, AKR1B10, CEMIP, ANK1, SLC39A11, OXNAD1, ERG, ALPK3, ITGA6, GRIK4, G6PC2, NTRK3, CARMIL1, OC90, CENPN, TBC1D1
Column: pone.0173723.s008.xlsx-B_AML_genes_in_dLOCKs-AML_A_granulocyte_alpha0dot05
Caption: Table A in **S7 Table**  Gene sets.This file contains ten tables labeled A–D.(XLSX)  Click here for additional data file

Genes (73): MAML3, MYLK4, ATXN1, PCSK5, TTC27, ST6GALNAC3, RARS1, CHRNA9, NHSL1, LRRN1, TBC1D1, GLB1, LPP, CEMIP, TTC7B, KIAA2012, ABCA1, POU5F1B, BCL11A, GABBR2, SLC2A9, TLN2, ANLN, POLA1, MICAL2, LIMCH1, ANKRD6, OXNAD1, PGM1, ANAPC4, SALL4, SLC6A11, KRT76, AKR1B10, LRGUK, TGFBR3, PALM2AKAP2, BCL2, TRIB1, SIPA1L2, TRERF1, CACHD1, MEGF11, SGK2, ACOXL, ITGA6, LTBP1, CLRN1, MELK, PRKCH, SLC24A3, ANGPTL2, NAV2, DOCK1, XDH, PTPN11, KRT73, RPS24, ZHX2, GUSB, SETBP1, GRIK4, MGAM, ITSN1, PHACTR1, SLIT3, RBM19, MSH3, BCOR, USP47, MYOD1, DOCK2, SLC39A11
Column: pone.0173723.s008.xlsx-B_AML_genes_in_dLOCKs-AML_A_granulocyte_alpha0dot01
Caption: Table A in **S7 Table**  Gene sets.This file contains ten tables labeled A–D.(XLSX)  Click here for additional data file

Paper: PMC5354391 (part 18 of 19)
